Paper: PMC11447015
Source: Rummagene, which extracts columns of genes from supplementary tables. Genes are given as human symbols even where the study used another organism, and not in the table's order.

Column: 41467_2024_52870_MOESM4_ESM.xlsx-1B-Unnamed_1
Genes (10): IFI6, IFITM2, IFIT1, SLFN11, IFITM3, TRIM56, IFITM1, RSAD2, ZC3HAV1, ISG20

Column: 41467_2024_52870_MOESM4_ESM.xlsx-2A-Unnamed_1; 41467_2024_52870_MOESM4_ESM.xlsx-2A-Unnamed_7
Genes (6): IFI6, MX2, MX1, ISG20, IRF7, SHFL
